Source: Rummagene, which extracts columns of genes from supplementary tables. Genes are given as human symbols even where the study used another organism, and not in the table's order.

Genes (6): CD4, CRP, HGF, KITLG, MMP12, TF
Column: 41598_2025_2626_MOESM1_ESM.docx-5-Unnamed_1

Paper: PMC12098656
